Paper: PMC12621960
Source: Rummagene, which extracts columns of genes from supplementary tables. Genes are given as human symbols even where the study used another organism, and not in the table's order.

Column: nihpp-2025.09.29.678242v1.nxml--Antibody
Genes (5): SCGN DUSP4 ISL1 EIF2AK3 GAPDH
